Paper: PMC12358452
Source: Rummagene, which extracts columns of genes from supplementary tables. Genes are given as human symbols even where the study used another organism, and not in the table's order.

Column: fphar-16-1634985.nxml-TABLE_1-Gene_symbol
Genes (10): RBM10 VIM MKI67 MTA1 CCNA2 KIF2C MNDA RACGAP1 PRAM1 RBM17

Column: Supplementaryfile2.xlsx-SupplementaryTable1-327lactylat-ID
Genes (314): S100A11 ENSA PRAM1 LSP1 ZC3H18 NUCKS1 RSL1D1 SFPQ TMPO TRIM28 DDX3X HNRNPL U2AF2 ACAT2 CCT5 RPL14 HNRNPM H2AX PHC3 HCFC1 EMG1 SNRPA1 IARS2 NONO CCNA2 DDX17 WDR33 FUBP1 C19orf53 PPP1CC PDAP1 TMA7 BZW1 HMGN2 UBE2M H2AJ CBX5 MKI67 G6PD RFC1 LRPPRC TOP2B CBR1 PAK2 WAS TERF2 DDX39A NUDT5 RBM10 MNDA S100A4 XRCC4 PSMA7 FLYWCH2 WBP11 DHX16 DDX39B ENO1 IFI16 SRRM1 ECHDC1 PRCC ALB SMARCC2 PFKP H3C1 HEXIM1 ZYX CDV3 RBM17 H2BC9 DHX9 HNRNPA1 EEF1A1 LGALS1 U2SURP HNRNPK NEFL RPL24 CHD4 EIF4H KRT10 UPF1 GTF2I HMGA1 HDAC2 PCBP2 HNRNPC H2AZ1 TCOF1 ZNF207 S100A6 DECR1 IK HNRNPF IKZF1 CEBPZ SMARCA5 RB1 CALR EAF1 EEF1G TKT ZNF706 DDX42 PTMA ARGLU1 GAPDH HNRNPU CHERP CALD1 PPM1G DDX21 ALDH1A1 DHRS7 AHNAK HSDL2 NOP2 ZMYM3 RFC4 KHSRP H1-2 MBP H2BC21 BCLAF1 H2BC3 TPR RPA1 PCNP PPIL4 HLTF ARID3A NUDT21 EIF4G2 ARPP19 GFAP CD2BP2 SRRM2 RACGAP1 RBM39 ALDOB HMGN3 YLPM1 NOLC1 THRAP3 ADAR SOD1 DDX5 H1-5 PABPC1 VIM ALDOA NCDN ILF3 PCBP1 DFFA CALML5 PRPF6 PSMC1 SUMO2 RPL22 RPS27A SMARCC1 BRD4 ILF2 CRABP2 BTF3 KIF2C RPL5 GIGYF2 DDX18 LDHB NHLRC2 CBX3 H3C15 ARID1A PGK1 RPS11 PARP1 MTA2 PPP1CB RRP1B EDF1 PFKM COPS4 H3-3A H1-3 JPT1 TSSC4 PRKDC SMC3 RBM25 BOLA2 KHDRBS1 RECQL SUB1 WIZ LAP3 KRT1 POLDIP3 PKM MSN SRP14 THUMPD1 MAGOHB H2BC18 GATAD2A H4C1 ZNF280C CACYBP FKBP3 MBD2 LCP1 PSME3IP1 FAM50A HMGB1 LEMD3 THOC2 UBE2E1 NUP50 PPP1R2B HSPE1 PTBP1 HNRNPD DDX41 HNRNPH1 SET H2BC17 DDX46 ADNP RBMX IRF2BP2 NUCLEOLIN NOC3L CALM1 RBM14 H2AZ2 HDGFL2 EIF3J CSRP1 EIF4G1 NSUN2 CFDP1 RALYL JPT2 JMJD1C SAFB RAN SF3B1 MDC1 RPS23 TMSB4X MYH13 H2BC26 RANBP2 SSB CDYL BZW2 HDAC1 MAP2K4 GATAD2B RIMS1 SH3GL1 MAGOH H2BC14 SF3A1 ZRANB2 EIF3D CNN2 MAPRE1 H2BC12 CSRP2 EHMT2 STMN1 MPHOSPH6 XPO5 VARS1 RCC2 SARNP CWC15 PES1 SPR NUP133 TRIR MTA1 H2BC5 TPM4 PRDX1 ZC3H4 ARID3B ACIN1 TP53 GTF2F1 RPL29 RPL13 ALYREF HMGN4 PABPN1 ZNFX1 SATB1 FABP5 HMGN1 H2BC13 NPM1 PHF6 H2BC15 PDLIM1 CNN3 HDGF PCMT1 CDC5L PPIA EEF2 PFN1
